Source: Rummagene, which extracts columns of genes from supplementary tables. Genes are given as human symbols even where the study used another organism, and not in the table's order.

Genes (360): ABCB10, ACBD3, ACTA1, ACTN2, ADIPOR1, ADORA1, ADSS2, AGT, AHCTF1, AIDA, AKT3, ANGEL2, ARF1, ARID4B, ARL8A, ARV1, ATF3, ATP2B4, ATP6V1G3, AVPR1B, B3GALNT2, BATF3, BPNT1, BROX, BTG2, C1orf115, C1orf116, C1orf198, C1orf35, C1orf53, C1orf74, C4BPA, C4BPB, CACNA1S, CAMK1G, CAMSAP2, CAPN2, CAPN8, CAPN9, CATSPERE, CCDC185, CCSAP, CD34, CD46, CD55, CDC42BPA, CDK18, CENPF, CEP170, CHI3L1, CHIT1, CHML, CHRM3, CNIH3, CNIH4, CNST, CNTN2, COA6, COG2, COQ8A, COX20, CR1, CR1L, CR2, CSRP1, CTSE, CYB5R1, DDX59, DEGS1, DENND1B, DESI2, DISC1, DISP1, DNAH14, DRC8, DSTYK, DTL, DUSP10, DYRK3, EDARADD, EGLN1, EIF2D, ELF3, ELK4, ENAH, EPHX1, EPRS1, ERO1B, ESRRG, ETNK2, EXO1, EXOC8, FAM177B, FAM89A, FBXO28, FCAMR, FCMR, FH, FLVCR1, FMN2, FMOD, FSAF1, G0S2, GALNT2, GARIN4, GCSAML, GGPS1, GJC2, GNG4, GNPAT, GOLT1A, GPATCH2, GPR137B, GPR25, GPR37L1, GREM2, GUK1, H2AC25, H2BC26, H3-3A, H3-4, HEATR1, HHAT, HHIPL2, HLX, HNRNPU, HSD11B1, IARS2, IBA57, IGFN1, IKBKE, IL10, IL19, IL20, IL24, INAVA, INTS7, IPO9, IRF2BP2, IRF6, ITPKB, JMJD4, KCNH1, KCNK1, KCNK2, KCTD3, KDM5B, KIF14, KIF21B, KIF26B, KISS1, KLHDC8A, KLHL12, KMO, LAD1, LAMB3, LAX1, LBR, LEFTY1, LEFTY2, LEMD1, LGALS8, LGR6, LHX9, LIN9, LMOD1, LPGAT1, LRRN2, LYPLAL1, LYST, MAP10, MAP1LC3C, MAPKAPK2, MARK1, MDM4, MIA3, MIXL1, MRPL55, MTR, MYBPH, MYOG, NAV1, NEK2, NEK7, NENF, NFASC, NID1, NLRP3, NR5A2, NSL1, NTPCR, NUAK2, NUCKS1, NUP133, NVL, OBSCN, OPN3, OPTC, OR11L1, OR13G1, OR14A16, OR14C36, OR14I1, OR1C1, OR2AK2, OR2B11, OR2C3, OR2G2, OR2G3, OR2G6, OR2L13, OR2L2, OR2L3, OR2L8, OR2M2, OR2M3, OR2M4, OR2M5, OR2M7, OR2T1, OR2T10, OR2T11, OR2T12, OR2T2, OR2T27, OR2T29, OR2T3, OR2T33, OR2T34, OR2T35, OR2T4, OR2T5, OR2T6, OR2T8, OR2W3, OR6F1, PACC1, PARP1, PCNX2, PFKFB2, PGBD2, PGBD5, PHLDA3, PIGR, PIK3C2B, PKP1, PLD5, PLEKHA6, PLXNA2, PM20D1, PPFIA4, PPP1R12B, PPP1R15B, PPP2R5A, PRELP, PROX1, PRSS38, PSEN2, PTPN14, PTPN7, PTPRC, PYCR2, RAB29, RAB3GAP2, RAB4A, RABIF, RASSF5, RBBP5, RBM34, RCOR3, RD3, REN, RGS7, RHEX, RHOU, RNF187, RNPEP, RPS6KC1, RRP15, RUMY1, RYR2, SCCPDH, SDCCAG8, SDE2, SERTAD4, SH3BP5L, SHISA4, SIPA1L2, SLC26A9, SLC30A1, SLC30A10, SLC35F3, SLC41A1, SLC45A3, SLC60A1, SMYD2, SMYD3, SNAP47, SNRPE, SOX13, SPATA17, SPATA45, SPMIP3, SPRTN, SRGAP2, SRP9, STUM, SUSD4, SYT14, SYT2, TAF1A, TAF5L, TARBP1, TATDN3, TBCE, TFB2M, TGFB2, TIMM17A, TLR5, TMCC2, TMEM183A, TMEM63A, TMEM81, TMEM9, TNNI1, TNNT2, TOMM20, TP53BP2, TRAF3IP3, TRAF5, TRIM11, TRIM17, TRIM58, TRIM67, TSNAX, TTC13, UBE2T, URB2, USH2A, UTP25, VASH2, VN1R5, WDR26, WDR64, WNT3A, WNT9A, YOD1, ZBED6, ZBTB18, ZC3H11A, ZNF124, ZNF281, ZNF496, ZNF669, ZNF670, ZNF672, ZNF678, ZNF692, ZNF695, ZP4
Column: NIHMS905030-supplement-Supp_Table_2.xlsx-SCC_Amp-1q44
Caption: data with GISTIC22 to define recurrently amplified and deleted regions (Extended Data Fig. 4; **Supplementary Table 2**)

Genes (97): ABCB11, AGPS, ATF2, ATP5MC3, BBS5, CALCRL, CCDC141, CDCA7, CERKL, CERS6, CFAP210, CHN1, CHRNA1, CIRSR, CWC22, CYBRD1, DCAF17, DHRS9, DLX1, DLX2, DNAJC10, DUSP19, DYNC1I2, EVX2, FAM171B, FASTKD1, FKBP7, FRZB, FSIP2, G6PC2, GAD1, GORASP2, GPR155, GULP1, HAT1, HNRNPA3, HOXD1, HOXD10, HOXD11, HOXD12, HOXD13, HOXD3, HOXD4, HOXD8, HOXD9, IFT70A, ITGA4, ITGA6, ITGAV, ITPRID2, KLHL23, KLHL41, LNPK, LRP2, MAP3K20, METAP1D, METTL5, METTL8, MTX2, MYO3B, NCKAP1, NEUROD1, NFE2L2, NOSTRIN, NUP35, OLA1, OSBPL6, PDE11A, PDE1A, PDK1, PHOSPHO2, PHOSPHO2-KLHL23, PJVK, PLEKHA3, PPIG, PPP1R1C, PRKRA, RAPGEF4, RBM45, SCRN3, SESTD1, SLC25A12, SP3, SP5, SP9, SPC25, SSB, TFPI, TLK1, TTN, UBE2E3, UBR3, WIPF1, ZC3H15, ZNF385B, ZNF804A, ZSWIM2
Column: NIHMS905030-supplement-Supp_Table_2.xlsx-SCC_Amp-2q31_1
Caption: data with GISTIC22 to define recurrently amplified and deleted regions (Extended Data Fig. 4; **Supplementary Table 2**)

Genes (75): ALKBH6, APLP1, ARHGAP33, ATP4A, CAPNS1, CD22, CLIP3, COX6B1, COX7A1, DMKN, ETV2, FAM187B, FFAR1, FFAR2, FFAR3, FXYD1, FXYD3, FXYD5, FXYD7, GAPDHS, GRAMD1A, HAMP, HAUS5, HCST, HPN, HSPB6, IGFLR1, KIRREL2, KRTDAP, LGI4, LIN37, LRFN3, LSR, MAG, NFKBID, NPHS1, POLR2I, PRODH2, PROSER3, PSENEN, RBM42, SBSN, SCN1B, SDHAF1, SYNE4, TBCB, THAP8, TMEM147, TYROBP, U2AF1L4, UPK1A, USF2, WDR62, ZBTB32, ZFP14, ZFP82, ZNF146, ZNF260, ZNF30, ZNF345, ZNF382, ZNF383, ZNF420, ZNF461, ZNF529, ZNF565, ZNF566, ZNF567, ZNF568, ZNF585A, ZNF585B, ZNF790, ZNF792, ZNF829, ZNF850
Column: NIHMS905030-supplement-Supp_Table_2.xlsx-SCC_Amp-19q13_12
Caption: data with GISTIC22 to define recurrently amplified and deleted regions (Extended Data Fig. 4; **Supplementary Table 2**)

Genes (31): ADPRHL1, ANKRD10, ARHGEF7, ATP11A, ATP4B, CARS2, COL4A1, COL4A2, CUL4A, DCUN1D2, F10, F7, GAS6, GRK1, GRTP1, ING1, IRS2, LAMP1, MCF2L, NAXD, PCID2, PROZ, RAB20, RASA3, SLC9D1, SOX1, SPACA7, TEX29, TFDP1, TMEM255B, TUBGCP3
Column: NIHMS905030-supplement-Supp_Table_2.xlsx-SCC_Amp-13q34
Caption: data with GISTIC22 to define recurrently amplified and deleted regions (Extended Data Fig. 4; **Supplementary Table 2**)

Genes (122): ACO1, ALDH1B1, ANKRD18A, ANKRD18B, ANKRD20A1, APTX, AQP3, AQP7, ARHGEF39, ARID3C, ATOSB, B4GALT1, BAG1, C9orf72, CA9, CAAP1, CCDC107, CCIN, CCL19, CCL21, CCL27, CD72, CHMP5, CIMIP2B, CLTA, CNTFR, CNTNAP3, CNTNAP3B, CREB3, DCAF10, DCAF12, DCTN3, DNAI1, DNAJA1, DNAJB5, ELAVL2, ENHO, EQTN, EXOSC3, FAM219A, FAM221B, FANCG, FBXO10, FOXD4L3, FOXD4L4, FOXD4L5, FOXD4L6, FRMPD1, GALT, GBA2, GLIPR2, GNE, GRHPR, HINT2, HRCT1, IFNK, IFT74, IGFBPL1, IL11RA, KIF24, LINGO2, LRRC19, MELK, MOB3B, MSMP, MYORG, NDUFB6, NFX1, NOL6, NPR2, NUDT2, OR13J1, OR2S2, PAX5, PGM5, PIGO, PLAA, POLR1E, PRSS3, RECK, RGP1, RIGI, RNF38, RPP25L, RUSC2, SHB, SIGMAR1, SIT1, SLC25A51, SMU1, SPAG8, SPATA31A1, SPATA31A3, SPATA31A5, SPATA31A6, SPATA31A7, SPATA31F1, SPATA31G1, SPINK4, SPMIP6, STOML2, TAF1L, TEK, TESK1, TLN1, TMEM215, TMEM8B, TOMM5, TOPORS, TPM2, TRMT10B, TUSC1, UBAP1, UBAP2, UBE2R2, UNC13B, VCP, ZBTB5, ZCCHC7, ZNF658, ZNG1E, ZNG1F
Column: NIHMS905030-supplement-Supp_Table_2.xlsx-SCC_Amp-9p13_3
Caption: data with GISTIC22 to define recurrently amplified and deleted regions (Extended Data Fig. 4; **Supplementary Table 2**)

Genes (1019): A4GNT, AADAC, AADACL2, ABCC5, ABCF3, ABHD10, ABHD14A, ABHD14A-ACY1, ABHD14B, ABHD5, ABHD6, ABI3BP, ABTB1, ACAA1, ACAD11, ACAD9, ACAP2, ACOX2, ACP3, ACTL6A, ACTR8, ACTRT3, ACVR2B, ACY1, ADAMTS9, ADCY5, ADGRG7, ADIPOQ, ADPRH, AGTR1, AHSG, ALAS1, ALCAM, ALDH1L1, ALG1L2, ALG3, ALS2CL, AMIGO3, AMOTL2, AMT, ANAPC13, ANKRD28, ANKUB1, ANO10, AP2M1, APEH, APOD, APPL1, ARF4, ARGFX, ARHGAP31, ARHGEF26, ARHGEF3, ARIH2, ARL13B, ARL14, ARL6, ARL6IP5, ARL8B, ARMC8, ARPC4, ARPC4-TTLL3, ARPP21, ASB14, ASTE1, ATG3, ATG7, ATP11B, ATP13A3, ATP13A4, ATP13A5, ATP1B3, ATP2B2, ATP2C1, ATP6V1A, ATR, ATRIP, ATXN7, AZI2, B3GALNT1, B3GNT5, B4GALT4, BAP1, BBX, BCHE, BCL6, BDH1, BFSP2, BHLHE40, BOC, BRK1, BRPF1, BSN, BTD, BTLA, C3orf18, C3orf22, C3orf38, C3orf49, C3orf52, C3orf62, C3orf70, C3orf80, CACNA1D, CACNA2D2, CACNA2D3, CADM2, CADPS, CAMK1, CAMK2N2, CAMKV, CAMP, CAND2, CAPN7, CASR, CAV3, CBLB, CCDC12, CCDC13, CCDC14, CCDC174, CCDC191, CCDC39, CCDC50, CCDC51, CCDC54, CCDC66, CCDC71, CCDC80, CCK, CCNL1, CCR1, CCR2, CCR3, CCR4, CCR5, CCR8, CCR9, CCRL2, CD200, CD200R1, CD200R1L, CD47, CD80, CD86, CD96, CDC25A, CDCP1, CDHR4, CDV3, CELSR3, CEP15, CEP19, CEP63, CEP70, CEP97, CFAP100, CFAP20DC, CFAP44, CFAP91, CFAP92, CGGBP1, CHCHD4, CHCHD6, CHDH, CHL1, CHMP2B, CHRD, CHST13, CHST2, CIDEC, CIP2A, CISH, CLASP2, CLCN2, CLDN1, CLDN11, CLDN16, CLDN18, CLDND1, CLEC3B, CLRN1, CLSTN2, CMC1, CMSS1, CMTM6, CMTM7, CMTM8, CNBP, CNOT10, CNTN3, CNTN4, CNTN6, COL6A5, COL6A6, COL7A1, COL8A1, COLQ, COMMD2, COPB2, COPG1, COX17, CP, CPA3, CPB1, CPN2, CPNE4, CPNE9, CPOX, CRBN, CRELD1, CRIPTO, CRTAP, CRYGS, CSPG5, CSRNP1, CSTA, CTDSPL, CTNNB1, CX3CR1, CXCR6, CYB561D2, CYP8B1, DAG1, DALRD3, DAZL, DBR1, DCAF1, DCBLD2, DCLK3, DCP1A, DCUN1D1, DENND6A, DGKG, DHFR2, DHX30, DHX36, DIPK2A, DLEC1, DLG1, DNAH1, DNAH12, DNAJB11, DNAJB8, DNAJC13, DNAJC19, DNASE1L3, DOCK3, DPH3, DPPA2, DPPA4, DRC9, DRD3, DTX3L, DUSP7, DVL3, DYNC1LI1, DYNLT2B, DZIP1L, DZIP3, EAF1, EAF2, EBLN2, ECE2, ECT2, EDEM1, EEFSEC, EFCAB12, EFCC1, EFHB, EHHADH, EIF1B, EIF2A, EIF2B5, EIF4A2, EIF4E3, EIF4G1, EIF5A2, ELP6, EMC3, ENTPD3, EOGT, EOMES, EPHA3, EPHA6, EPHB1, EPHB3, EPM2AIP1, ERC2, ERICH6, ESYT3, ETV5, EXOG, EXOSC7, FAIM, FAM107A, FAM131A, FAM162A, FAM194C, FAM3D, FAM43A, FANCD2, FANCD2OS, FBLN2, FBXL2, FBXO40, FBXO45, FBXW12, FETUB, FEZF2, FGD5, FGF12, FHIT, FILIP1L, FLNB, FNDC3B, FOXL2, FOXL2NB, FOXP1, FRG2C, FRMD4B, FSTL1, FXR1, FYCO1, FYTTD1, GABRR3, GADL1, GALNT15, GAP43, GASK1A, GATA2, GBE1, GCSAM, GFM1, GHRL, GHSR, GK5, GLB1, GLT8D1, GLYCTK, GMNC, GMPPB, GMPS, GNAI2, GNAT1, GNB4, GNL3, GOLGA4, GOLGB1, GOLIM4, GORASP1, GP5, GP9, GPD1L, GPR149, GPR15, GPR156, GPR160, GPR171, GPR27, GPR62, GPR87, GPX1, GRAMD1C, GRIP2, GRK7, GRM2, GRM7, GSK3B, GTF2E1, GTPBP8, GUCA1C, GXYLT2, GYG1, H1-10, H1-8, HACD2, HACL1, HCLS1, HDAC11, HEG1, HEMK1, HES1, HESX1, HGD, HHATL, HHLA2, HIGD1A, HLTF, HMCES, HPS3, HRG, HRH1, HSPBAP1, HTR1F, HTR3C, HTR3D, HTR3E, HYAL1, HYAL2, HYAL3, IFRD2, IFT122, IFT57, IFT80, IGF2BP2, IGSF10, IGSF11, IHO1, IL12A, IL17RB, IL17RC, IL17RD, IL17RE, IL1RAP, IL20RB, IL5RA, ILDR1, IMPDH2, IMPG2, INKA1, IP6K1, IP6K2, IQCB1, IQCF1, IQCF2, IQCF3, IQCF5, IQCF6, IQCJ, IQCJ-SCHIP1, IQSEC1, IRAK2, ISY1, ISY1-RAB43, ITGA9, ITGB5, ITIH1, ITIH3, ITIH4, ITPR1, JAGN1, KALRN, KAT2B, KBTBD12, KBTBD8, KCNAB1, KCNH8, KCNMB2, KCNMB3, KCTD6, KIAA1143, KIF15, KIF9, KLF15, KLHDC8B, KLHL18, KLHL24, KLHL40, KLHL6, KNG1, KPNA1, KPNA4, KRABD1, KY, LAMB2, LAMP3, LARS2, LEKR1, LHFPL4, LIMD1, LIPH, LMCD1, LMLN, LMOD3, LNP1, LPP, LRCH3, LRIG1, LRRC15, LRRC2, LRRC31, LRRC34, LRRC3B, LRRC58, LRRFIP2, LRRIQ4, LRRN1, LRTM1, LSAMP, LSG1, LSM3, LSMEM2, LTF, LXN, LYZL4, LZTFL1, MAGEF1, MAGI1, MANF, MAP3K13, MAP4, MAP6D1, MAPKAPK3, MASP1, MB21D2, MBD4, MBNL1, MCCC1, MCF2L2, MCM2, MECOM, MED12L, MELTF, METTL6, MFN1, MFSD1, MGLL, MISO1, MITF, MIX23, MKRN2, MLF1, MLH1, MME, MOBP, MON1A, MORC1, MRAS, MRPL3, MRPL47, MRPS22, MRPS25, MSL2, MST1, MST1R, MTMR14, MUC13, MUC20, MUC4, MUSTN1, MYD88, MYH15, MYL3, MYLK, MYNN, MYRIP, NAA50, NAALADL2, NBEAL2, NCBP2, NCEH1, NCK1, NCKIPSD, NDUFAF3, NDUFB4, NDUFB5, NECTIN3, NEK10, NEK11, NEK4, NFKBIZ, NGLY1, NICN1, NISCH, NIT2, NKIRAS1, NKTR, NLGN1, NMD3, NME6, NME9, NMNAT3, NPHP3, NPRL2, NR1D2, NR1I2, NR2C2, NRROS, NSUN3, NT5DC2, NUDT16, NUP210, NXPE3, OGG1, OPA1, OR5AC2, OR5H1, OR5H14, OR5H15, OR5H2, OR5H6, OR5K1, OR5K2, OR5K3, OR5K4, OSBPL10, OSBPL11, OSTN, OTOL1, OXNAD1, OXSM, OXSR1, OXTR, P2RY1, P2RY12, P2RY13, P2RY14, P3H2, P4HTM, PAK2, PAQR9, PARL, PARP14, PARP15, PARP3, PARP9, PBRM1, PCBP4, PCCB, PCNP, PCOLCE2, PCYT1A, PDCD10, PDCD6IP, PDE12, PDHB, PDIA5, PDZRN3, PEX5L, PFKFB4, PFN2, PHC3, PHF7, PHLDB2, PIGX, PIGZ, PIK3CA, PIK3CB, PIK3R4, PLA1A, PLAAT1, PLCD1, PLCH1, PLCL2, PLCXD2, PLD1, PLOD2, PLS1, PLSCR1, PLSCR2, PLSCR4, PLSCR5, PLXNA1, PLXNB1, PLXND1, POC1A, PODXL2, POGLUT1, POLQ, POLR2H, POMGNT2, POPDC2, POU1F1, PP2D1, PPARG, PPM1L, PPM1M, PPP1R2, PPP2R3A, PPP4R2, PRICKLE2, PRKAR2A, PRKCD, PRKCI, PROK2, PROS1, PRR23A, PRR23B, PRR23C, PRRT3, PRSS50, PSMD2, PSMD6, PTH1R, PTPN23, PTPRG, PTX3, PXK, PXYLP1, PYDC2, QRICH1, QTRT2, RAB43, RAB5A, RAB6B, RAB7A, RABL3, RAD18, RAD54L2, RAF1, RAP2B, RARB, RARRES1, RASA2, RASSF1, RBM15B, RBM5, RBM6, RBMS3, RBP1, RBP2, RBSN, RETNLB, RFC4, RFT1, RFTN1, RHO, RHOA, RIOX2, RMP64, RNF123, RNF13, RNF168, RNF7, ROBO1, ROBO2, ROPN1, ROPN1B, RPL14, RPL15, RPL22L1, RPL24, RPL29, RPL32, RPL35A, RPL39L, RPN1, RPP14, RPSA, RPUSD3, RRP9, RSRC1, RTP1, RTP2, RTP3, RTP4, RUBCN, RUVBL1, RYBP, RYK, SACM1L, SAMD7, SATB1, SCAP, SCHIP1, SCN10A, SCN11A, SCN5A, SEC13, SEC22A, SEC22C, SEC61A1, SEC62, SELENOK, SELENOT, SEMA3B, SEMA3F, SEMA3G, SEMA5B, SENP2, SENP5, SENP7, SERP1, SERPINI1, SERPINI2, SETD2, SETD5, SETMAR, SFMBT1, SGO1, SH3BP5, SHISA5, SHOX2, SHQ1, SI, SIAH2, SIDT1, SKIL, SLC12A8, SLC15A2, SLC22A13, SLC22A14, SLC25A20, SLC25A26, SLC25A36, SLC25A38, SLC26A6, SLC2A2, SLC33A1, SLC35A5, SLC35G2, SLC38A3, SLC41A3, SLC49A4, SLC4A7, SLC51A, SLC6A1, SLC6A11, SLC6A20, SLC6A6, SLC7A14, SLC9A9, SLC9C1, SLCO2A1, SLITRK3, SLMAP, SMARCC1, SMC4, SMCO1, SNRK, SNTN, SNX4, SOX14, SOX2, SPATA12, SPATA16, SPCS1, SPICE1, SPINK8, SPSB4, SPTSSB, SRGAP3, SRPRB, SS18L2, SSR3, SST, SSUH2, ST3GAL6, ST6GAL1, STAB1, STAC, STAG1, STIMATE, STIMATE-MUSTN1, STT3B, STX19, STXBP5L, SUCLG2, SUCNR1, SUMF1, SUSD5, SYN2, SYNPR, TADA3, TAFA1, TAFA4, TAGLN3, TAMM41, TASOR, TATDN2, TBC1D23, TBC1D5, TBCCD1, TBL1XR1, TCAIM, TCTA, TEX264, TEX55, TF, TFDP2, TFG, TFRC, TGFBR2, TGM4, THOC7, THPO, THRB, THUMPD3, TIGIT, TIMMDC1, TIMP4, TIPARP, TKT, TLR9, TM4SF1, TM4SF18, TM4SF19, TM4SF4, TMA7, TMCC1, TMEM108, TMEM115, TMEM158, TMEM207, TMEM212, TMEM39A, TMEM40, TMEM41A, TMEM42, TMEM43, TMEM44, TMEM45A, TMEM89, TMF1, TMIE, TMPPE, TMPRSS7, TNFSF10, TNIK, TNK2, TNNC1, TOMM70, TOP2B, TOPAZ1, TOPBP1, TP63, TPRA1, TPRG1, TRA2B, TRAIP, TRAK1, TRANK1, TRAT1, TREX1, TRH, TRIM42, TRIM59, TRIM71, TRMT10C, TRNT1, TRPC1, TSC22D2, TSEN2, TTC14, TTC21A, TTLL3, TUSC2, TWF2, TXNRD3, U2SURP, UBA3, UBA5, UBA7, UBE2E1, UBE2E2, UBP1, UBXN7, UCN2, ULK4, UMPS, UPK1B, UQCC5, UQCRC1, UROC1, USF3, USP13, USP19, USP4, UTS2B, VEPH1, VGLL3, VGLL4, VHL, VILL, VIPR1, VPS8, VWA5B2, WDR48, WDR49, WDR53, WDR5B, WDR6, WDR82, WNT5A, WNT7A, WWTR1, XCR1, XIRP1, XPC, XRN1, XXYLT1, XYLB, YEATS2, ZBBX, ZBED2, ZBTB11, ZBTB20, ZBTB38, ZBTB47, ZCWPW2, ZDHHC19, ZDHHC23, ZDHHC3, ZIC1, ZIC4, ZKSCAN7, ZMAT3, ZMYND10, ZNF148, ZNF197, ZNF35, ZNF385D, ZNF445, ZNF501, ZNF502, ZNF589, ZNF619, ZNF620, ZNF621, ZNF639, ZNF654, ZNF660, ZNF662, ZNF717, ZNF80, ZNF860, ZPLD1, ZXDC
Column: NIHMS905030-supplement-Supp_Table_2.xlsx-SCC_Amp-3q26_33_1
Caption: data with GISTIC22 to define recurrently amplified and deleted regions (Extended Data Fig. 4; **Supplementary Table 2**)

Genes (105): ABCA7, ABHD17A, ADAMTSL5, ADAT3, AMH, AP3D1, APC2, ARHGAP45, ARID3A, ATP5F1D, ATP8B3, AZU1, BSG, BTBD2, C19orf25, C2CD4C, CBARP, CDC34, CELF5, CFD, CIMAP1D, CIRBP, CNN2, CSNK1G2, DAZAP1, DIRAS1, DOT1L, EFNA2, ELANE, FAM174C, FGF22, FSTL3, GADD45B, GAMT, GNA11, GNA15, GNG7, GPX4, GRIN3B, GZMM, HCN2, IZUMO4, JSRP1, KISS1R, KLF16, LINGO3, LMNB2, LSM7, MADCAM1, MBD3, MED16, MEX3D, MIDN, MIER2, MISP, MKNK2, MOB3A, NCLN, NDUFS7, OAZ1, ONECUT3, OR4F17, PALM, PCSK4, PEAK3, PLEKHJ1, PLK5, PLPP2, PLPPR3, POLR2E, POLRMT, PRSS57, PRTN3, PTBP1, R3HDM4, REEP6, REXO1, RNF126, RPS15, S1PR4, SBNO2, SCAMP4, SF3A2, SGTA, SHC2, SLC39A3, SPMAP2, SPPL2B, STK11, TCF3, THOP1, TIMM13, TLE2, TLE5, TLE6, TMEM259, TMPRSS9, TPGS1, UQCR11, WDR18, ZNF554, ZNF555, ZNF556, ZNF57, ZNF77
Column: NIHMS905030-supplement-Supp_Table_2.xlsx-SCC_Del-19p13_3
Caption: data with GISTIC22 to define recurrently amplified and deleted regions (Extended Data Fig. 4; **Supplementary Table 2**)

Genes (229): ABCB8, ABCF2, ACTR3B, ACTR3C, ADCK2, AGAP3, AGBL3, AGK, AHCYL2, AKR1B1, AKR1B10, AKR1B15, AKR1D1, ARF5, ARHGEF35, ARHGEF5, ASB10, ASIC3, ATG9B, ATP6V0A4, ATP6V0E2, ATP6V1F, BPGM, BRAF, C7orf33, CALD1, CALU, CASP2, CCDC136, CDK5, CEP41, CHCHD3, CHPF2, CHRM2, CLCN1, CLEC2L, CLEC5A, CNOT4, CNPY1, CNTNAP2, COPG2, CPA1, CPA2, CPA4, CPA5, CREB3L2, CRYGN, CTAGE15, CTAGE4, CTAGE6, CUL1, CYREN, DENND11, DENND2A, DGKI, DNAJB6, DPP6, DYNC2I1, EN2, EPHA1, EPHB6, ESYT2, EXOC4, EZH2, FAM131B, FAM180A, FASTK, FLNC, FSCN3, GALNT11, GALNTL5, GARIN1A, GARIN1B, GBX1, GCC1, GIMAP1, GIMAP1-GIMAP5, GIMAP2, GIMAP4, GIMAP5, GIMAP6, GIMAP7, GIMAP8, GPR37, GRM8, GSTK1, HILPDA, HIPK2, HTR5A, IFT56, IMPDH1, INSIG1, IRF5, KCNH2, KCP, KDM7A, KEL, KIAA1549, KLF14, KLHDC10, KLRG2, KMT2C, KRABD3, LEP, LMBR1, LOC728743, LRGUK, LRRC4, LRRC61, LUC7L2, MEST, METTL2B, MGAM, MKLN1, MKRN1, MNX1, MRPS33, MTPN, NCAPG2, NDUFB2, NOBOX, NOM1, NOS3, NRF1, NUB1, NUP205, OPN1SW, OR2A1, OR2A12, OR2A14, OR2A2, OR2A25, OR2A42, OR2A5, OR2A7, OR2F1, OR2F2, OR6B1, OR6V1, OR9A2, OR9A4, PARP12, PAX4, PAXIP1, PDIA4, PIP, PLXNA4, PODXL, POT1, PRKAG2, PRRT4, PRSS1, PRSS2, PRSS37, PRSS58, PTN, PTPRN2, RAB19, RARRES2, RBM28, RBM33, REPIN1, RHEB, RNF32, SHH, SLC13A4, SLC35B4, SLC37A3, SLC4A2, SMARCD3, SMO, SND1, SOFU1, SSBP1, SSMEM1, STMP1, STRA8, STRIP2, SVOPL, TAS2R3, TAS2R38, TAS2R39, TAS2R4, TAS2R40, TAS2R41, TAS2R5, TAS2R60, TBXAS1, TCAF1, TCAF2, TMEM139, TMEM140, TMEM176A, TMEM176B, TMEM209, TMEM213, TMEM229A, TMUB1, TNPO3, TPK1, TRIM24, TRPV5, TRPV6, TSGA13, TSPAN33, UBE2H, UBE3C, UBN2, VIPR2, WDR86, WDR91, WEE2, XRCC2, ZC3HAV1, ZC3HAV1L, ZC3HC1, ZNF212, ZNF282, ZNF398, ZNF425, ZNF467, ZNF746, ZNF775, ZNF777, ZNF783, ZNF786, ZNF800, ZNF862, ZYX
Column: NIHMS905030-supplement-Supp_Table_2.xlsx-SCC_Del-7q36_1
Caption: data with GISTIC22 to define recurrently amplified and deleted regions (Extended Data Fig. 4; **Supplementary Table 2**)

Genes (190): ACP6, ADAM30, ADORA3, AHCYL1, AKNAD1, ALX3, AMIGO1, AMPD1, AMPD2, AMY1A, AMY1B, AMY1C, AMY2A, AMY2B, ANKRD34A, ANKRD35, AP4B1, ATP1A1, ATP5PB, ATXN7L2, BCAS2, BCL2L15, BCL9, BOLA1, C1orf162, CAPZA1, CASQ2, CD101, CD160, CD2, CD53, CD58, CELSR2, CEPT1, CFAP276, CHD1L, CHI3L2, CHIA, CIMAP3, CLCC1, CSDE1, CSF1, CTTNBP2NL, CYB561D1, DCLRE1B, DDX20, DENND2C, DENND2D, DRAM2, EEIG2, ELAPOR1, EPS8L3, FCGR1A, FMO5, FNDC7, GDAP2, GJA5, GJA8, GNAI3, GNAT2, GPHRA, GPHRB, GPR61, GPSM2, GSTM1, GSTM2, GSTM3, GSTM4, GSTM5, H2AC18, H2AC19, H2AC20, H2AC21, H2BC18, H2BC21, H3C13, H3C14, H3C15, H4C14, H4C15, HAO2, HENMT1, HIPK1, HJV, HMGCS2, HSD3B1, HSD3B2, IGSF3, INKA2, ITGA10, KCNA10, KCNA2, KCNA3, KCNC4, KCND3, LAMTOR5, LIX1L, LRIF1, LRIG2, MAB21L3, MAGI3, MAN1A2, MOV10, MYBPHL, NBPF10, NBPF11, NBPF14, NBPF15, NBPF4, NBPF6, NBPF9, NGF, NHLH2, NOTCH2, NRAS, NTNG1, NUDT17, OLFML3, OVGP1, PDE4DIP, PDZK1, PEX11B, PHGDH, PHTF1, PIAS3, POLR3C, POLR3GL, PPIAL4A, PPIAL4C, PPIAL4D, PPIAL4E, PPIAL4F, PPIAL4G, PPM1J, PRKAB2, PRMT6, PROK1, PRPF38B, PSMA5, PSRC1, PTGFRN, PTPN22, RAP1A, RBM15, RBM8A, REG4, RHOC, RNF115, RNPC3, RSBN1, RUMY2, RUMY4, SEC22B, SIKE1, SLC16A1, SLC16A4, SLC22A15, SLC25A24, SLC6A17, SORT1, SPAG17, SRGAP2B, ST7L, STRIP1, STXBP3, SV2A, SYCP1, SYPL2, SYT6, TAF13, TAFA3, TBX15, TENT5C, TMEM167B, TRIM33, TRIM45, TSHB, TSPAN2, TTF2, TXNIP, UBL4B, VANGL1, VAV3, VTCN1, WARS2, WDR3, WDR47, WDR77, WNT2B, ZNF697
Column: NIHMS905030-supplement-Supp_Table_2.xlsx-SCC_Del-1p13_2
Caption: data with GISTIC22 to define recurrently amplified and deleted regions (Extended Data Fig. 4; **Supplementary Table 2**)

Genes (49): BLOC1S5, BMP6, BPHL, C6orf52, CAGE1, CDYL, DSP, DUSP22, ECI2, EEF1E1, EXOC2, F13A1, FAM217A, FAM50B, FARS2, FOXC1, FOXF2, FOXQ1, GCNT2, GMDS, HUS1B, IRF4, LY86, LYRM4, MYLK4, NQO2, NRN1, PAK1IP1, PPP1R3G, PRP4K, PSMG4, PXDC1, RIOK1, RIPK1, RPP40, RREB1, SERPINB1, SERPINB6, SERPINB9, SLC22A23, SLC35B3, SNRNP48, SSR1, TFAP2A, TMEM14C, TUBB2A, TUBB2B, TXNDC5, WRNIP1
Column: NIHMS905030-supplement-Supp_Table_2.xlsx-SCC_Del-6p25_3
Caption: data with GISTIC22 to define recurrently amplified and deleted regions (Extended Data Fig. 4; **Supplementary Table 2**)

Genes (5): FN3K, FN3KRP, RAB40B, TBCD, ZNF750
Column: NIHMS905030-supplement-Supp_Table_2.xlsx-SCC_Del-17q25_3
Caption: data with GISTIC22 to define recurrently amplified and deleted regions (Extended Data Fig. 4; **Supplementary Table 2**)

Genes (37): BLOC1S5, BMP6, BPHL, CAGE1, CDYL, DSP, ECI2, EEF1E1, F13A1, FAM217A, FAM50B, FARS2, LY86, LYRM4, MYLK4, NQO2, NRN1, PPP1R3G, PRP4K, PSMG4, PXDC1, RIOK1, RIPK1, RPP40, RREB1, SERPINB1, SERPINB6, SERPINB9, SLC22A23, SLC35B3, SNRNP48, SSR1, TFAP2A, TUBB2A, TUBB2B, TXNDC5, WRNIP1
Column: NIHMS905030-supplement-Supp_Table_2.xlsx-SCC_Del-6p25_1
Caption: data with GISTIC22 to define recurrently amplified and deleted regions (Extended Data Fig. 4; **Supplementary Table 2**)

Genes (102): ACAA2, ADNP2, ALPK2, ATP8B1, ATP9B, BCL2, BOD1L2, C18orf32, C18orf54, C18orf63, CBLN2, CCBE1, CCDC102B, CCDC68, CD226, CDH19, CDH20, CDH7, CFAP53, CNDP1, CNDP2, CPLX4, CTDP1, CXXC1, CYB5A, DCC, DIPK1C, DOK6, DSEL, DYNAP, ELAC1, FBXO15, FECH, GALR1, GRP, HMSD, HSBP1L1, KCNG2, KDSR, LIPG, LMAN1, MALT1, MAPK4, MBD1, MBD2, MBP, MC4R, ME2, MEX3C, MRO, MYO5B, NARS1, NEDD4L, NETO1, NFATC1, ONECUT2, PARD6G, PHLPP1, PIGN, PMAIP1, POLI, PTGR3, RAB27B, RAX, RBFA, RELCH, RNF152, RPL17, RTTN, SALL3, SEC11C, SERPINB10, SERPINB11, SERPINB12, SERPINB13, SERPINB2, SERPINB3, SERPINB4, SERPINB5, SERPINB7, SERPINB8, SKA1, SLC66A2, SMAD4, SMIM21, SOCS6, ST8SIA3, STARD6, TCF4, TIMM21, TMX3, TNFRSF11A, TSHZ1, TXNL1, TXNL4A, VPS4B, WDR7, ZCCHC2, ZNF236, ZNF407, ZNF516, ZNF532
Column: NIHMS905030-supplement-Supp_Table_2.xlsx-SCC_Del-18q22_3
Caption: data with GISTIC22 to define recurrently amplified and deleted regions (Extended Data Fig. 4; **Supplementary Table 2**)

Genes (196): ANO9, AP2A2, APBB1, ARFIP2, ART1, ART5, ASCL2, B4GALNT4, BET1L, BRSK2, C11orf21, C11orf42, CARS1, CAVIN3, CCKBR, CD151, CD81, CDHR5, CDKN1C, CEND1, CHID1, CHRNA10, CIMAP1A, CNGA4, CRACR2B, CTSD, CYB5R2, DCHS1, DEAF1, DNHD1, DRD4, DUSP8, EPS8L2, FHIP1B, GATD1, HBB, HBD, HBE1, HBG1, HBG2, HPX, HRAS, IFITM1, IFITM10, IFITM2, IFITM3, IFITM5, IGF2, ILK, INS, INS-IGF2, IRF7, KCNQ1, KRTAP5-1, KRTAP5-2, KRTAP5-3, KRTAP5-4, KRTAP5-5, KRTAP5-6, LMNTD2, LRRC56, LSP1, MMP26, MOB2, MRGPRE, MRGPRG, MRPL17, MRPL23, MUC2, MUC5B, MUC6, NAP1L4, NLRP14, NLRP6, NUP98, OLFML1, OR10A2, OR10A4, OR10A5, OR10A6, OR2AG1, OR2AG2, OR2D2, OR2D3, OR51A2, OR51A4, OR51A7, OR51B2, OR51B4, OR51B5, OR51B6, OR51D1, OR51E1, OR51E2, OR51F1, OR51F2, OR51G1, OR51G2, OR51I1, OR51I2, OR51L1, OR51M1, OR51Q1, OR51S1, OR51T1, OR51V1, OR52A1, OR52A5, OR52B2, OR52B4, OR52B6, OR52D1, OR52E2, OR52E4, OR52E6, OR52E8, OR52H1, OR52I1, OR52I2, OR52J3, OR52K1, OR52K2, OR52L1, OR52M1, OR52N1, OR52N2, OR52N4, OR52N5, OR52R1, OR52W1, OR56A1, OR56A3, OR56A4, OR56A5, OR56B1, OR56B4, OR5P2, OR5P3, OR6A2, OSBPL5, OVCH2, PGAP2, PGGHG, PHLDA2, PHRF1, PIDD1, PKP3, PNPLA2, POLR2L, PPFIBP2, PSMD13, PTDSS2, RASSF7, RBMXL2, RHOG, RIC8A, RNH1, RPLP2, RRM1, RRP8, SCGB1C1, SCT, SIGIRR, SIRT3, SLC25A22, SLC67A1, SMPD1, STIM1, SYT8, SYT9, TAF10, TALDO1, TH, TIMM10B, TMEM80, TNNI2, TNNT3, TOLLIP, TPP1, TRIM21, TRIM22, TRIM3, TRIM34, TRIM5, TRIM6, TRIM6-TRIM34, TRIM68, TRPM5, TSPAN32, TSPAN4, TSSC4, UBQLN3, UBQLNL, ZNF195, ZNF214, ZNF215
Column: NIHMS905030-supplement-Supp_Table_2.xlsx-SCC_Del-11p15_4
Caption: data with GISTIC22 to define recurrently amplified and deleted regions (Extended Data Fig. 4; **Supplementary Table 2**)

Genes (99): AFG1L, AK9, AMD1, ARMC2, ASCC3, ATG5, BEND3, CALHM4, CALHM5, CALHM6, CCN6, CCNC, CD164, CDC40, CDK19, CEP57L1, CEP85L, COL10A1, COQ3, DCBLD1, DDO, DSE, EPHA7, FAM162B, FAM229B, FAXC, FBXL4, FHL5, FIG4, FOXO3, FRK, FUT9, FYN, GOPC, GPR6, GPR63, GPRC6A, GRIK2, GTF3C6, HACE1, HDAC2, HS3ST5, KLHL32, KPNA5, LAMA4, LIN28B, MANEA, MARCKS, MCHR2, METTL24, MICAL1, MMS22L, MTRES1, NDUFAF4, NR2E1, NT5DC1, NUS1, OSTM1, PDSS2, PLN, PNISR, POPDC1, POPDC3, POU3F2, PPIL6, PRDM1, PRDM13, PREP, QRSL1, REV3L, RFPL4B, RFX6, ROS1, RPF2, RSPH4A, RTN4IP1, RWDD1, SCML4, SEC63, SESN1, SIM1, SLC16A10, SLC22A16, SLC35F1, SLC60A2, SMPD2, SNX3, SOBP, TRAF3IP2, TRAPPC3L, TSPYL1, TSPYL4, TUBE1, UFL1, USP45, VGLL2, WASF1, ZBTB24, ZUP1
Column: NIHMS905030-supplement-Supp_Table_2.xlsx-SCC_Del-6q22_1
Caption: data with GISTIC22 to define recurrently amplified and deleted regions (Extended Data Fig. 4; **Supplementary Table 2**)

Genes (88): A1CF, ADO, AGAP4, AGAP6, AGAP9, ALOX5, ANK3, ANTXRL, ANXA8, ANXA8L1, ARHGAP22, ARID5B, ASAH2, ASAH2B, BICC1, BMS1, C10orf53, C10orf71, CABCOCO1, CCDC6, CDK1, CHAT, CISD1, CSGALNACT2, CSTF2T, CXCL12, DEPP1, DKK1, DRGX, EGR2, ERCC6, FAM13C, FAM170B, FAM25C, FAM25G, FRMPD2, FXYD4, GDF10, GDF2, GPRIN2, HNRNPF, IPMK, JMJD1C, LRRC18, MAPK8, MBL2, MSMB, NCOA4, NRBF2, OGDHL, OR13A1, PARG, PCDH15, PGBD3, PHYHIPL, PRKG1, PTPN20, RASGEF1A, RASSF4, RBP3, REEP3, RET, RHOBTB1, RTKN2, SGMS1, SLC16A9, SLC18A3, SYT15, TFAM, TIMM23, TMEM26, TMEM273, TMEM72, UBE2D1, VSTM4, WASHC2A, WASHC2C, WDFY4, ZFAND4, ZNF22, ZNF239, ZNF32, ZNF33B, ZNF365, ZNF485, ZNF487, ZNF488, ZWINT
Column: NIHMS905030-supplement-Supp_Table_2.xlsx-SCC_Del-10q21_1
Caption: data with GISTIC22 to define recurrently amplified and deleted regions (Extended Data Fig. 4; **Supplementary Table 2**)

Paper: PMC5651175 (part 3 of 4)
